Paper: PMC12501456
Gene lists read by software from the paper's tables and supplementary files (Rummagene). Names were converted to human gene symbols, whatever the organism studied; row order is not kept.

Column: sj-xlsx-6-alr-10.1177_25424823251385589.xlsx-SuppTable6-Unnamed_13
Genes (23): CXCL9 CSF1 TNFSF14 LIF CCL7 CCL25 IL22RA1 NRTN SIRT2 CXCL11 IFNG CX3CL1 CCL4 FGF19 IL12B NTF3 TSLP CCL8 IL2RB IL10 ARTN IL5 AXIN1

Column: sj-xlsx-7-alr-10.1177_25424823251385589.xlsx-SuppTable7-Unnamed_13
Genes (70): FGF19 IL12B TNF CXCL5 NRTN CCL25 TGFA IL10 CD40 CD6 IL5 SLAMF1 KITLG TNFSF10 CCL19 IL6 CCL20 CCL8 CCL13 TNFSF14 CXCL6 DNER LTA CCL2 SULT1A1 TNFSF11 CD244 CD274 CXCL11 CST5 ARTN CCL28 IL2 IL17C TSLP CX3CL1 IL22RA1 NTF3 CCL7 S100A12 CDCP1 SIRT2 TNFSF12 MMP10 CCL23 OSM TNFRSF11B CXCL9 IL17A LIFR AXIN1 IL10RB CCL11 ADA HGF CXCL1 IL18 IL7 LIF IL20RA NGF IL13 CSF1 TNFRSF9 CXCL10 CD5 IFNG IL2RB CCL4 IL4
